Paper: PMC6064051
Source: Rummagene, which extracts columns of genes from supplementary tables. Genes are given as human symbols even where the study used another organism, and not in the table's order.

Column: 13073_2018_564_MOESM2_ESM.xlsx-2-Table_S2_Sensitive_druggable_mutations_in_6_570_TCGA_tumors
Caption: was determined using a look-up table that was generated manually from DrugBank/NIHClasses (Additional file **2**)  Table S1. Drug classes in DEPO (database of evidence for precision oncology). Table S2. Sensitive druggable mutations in 6570 TCGA tumors. Table S3. Highest level of evidence present per variant for both resistant and sensitive. Table S4. Drugs represented in the GDSC Cell Line Data. Table S5. Cell lines that contain a sensitive mutation in DEPO. Table S6. Mann-Whitney U test of distribution of Ln(IC50) values in cell lines with DEPO sensitive mutations against background distribution for each drug. Table S7. Linear regression statistics for probe-drug pairs. Table S8. TCGA tumors (out of 3121) that are druggable based on two or more variant types (genomic, transcriptomic, proteomic). Table S9. Ten FDA-approved drug classes. Table S10. TCGA tumors that are druggable with one of ten classes of FDA-approved cancer drugs based on two or more variant types (genomic, transcriptomic, proteomic). Table S11. Druggability and demographics. Table S12. Cancer types responsible for the levels of evidence in the cancer type non-specific setting for Fig. 2a. Table S13. Novel druggable mutations clustering with known druggable mutations identified using HotSpot3D, a proximity-based clustering tool. Table S14. RNA-seq data and protein RPPA data for 6366 and 3877 TCGA tumors, respectively. Table S15. Druggable fusions in TCGA samples. Table S16. Evidence to support repurposing of proteogenomic alterations across cancer types. Table S17. Co-occurring druggable mutations. Table S18. Gene expression outlier scores and drug response for all cell lines. Table S19. TCGA tumors (out of 6570) that are druggable based on atleast one variant (genomic, transcriptomic, proteomic). (.xlsx 2.1 MB) (XLSX 2039 kb)
Genes (40): AKT1 ARAF BRAF BRCA1 BRCA2 CDK4 CSF3R CTNNB1 EGFR ERBB2 ERBB3 ERBB4 ESR1 EZH2 FGFR2 FGFR3 FGFR4 FLT3 GNA11 GNAQ GNAS HRAS IDH1 IDH2 JAK2 JAK3 KDR KIT KRAS MAP2K1 MAP2K2 MET MTOR NOTCH1 NOTCH2 NRAS PDGFRA PIK3CA RET SF3B1

Column: 13073_2018_564_MOESM2_ESM.xlsx-3-Table_S3_Highest_level_of_evidence_present_per_variant_for_both_resistant_and_sensitive
Genes (139): AKT1 AKT2 AKT3 ALK AR ARAF ATM AURKA BCL2 BRAF BRCA1 BRCA2 BRD4 BTK CBL CCND1 CCND2 CCND3 CCNE1 CD274 CDK4 CDK6 CDKN2A CDKN2B CDKN2C CRKL CRLF2 CSF1R CSF3R CTNNB1 DDR2 DLL3 EGFR EPHA2 EPHA3 ERBB2 ERBB3 ERBB4 ERCC1 ESR1 EWSR1 EZH2 FBXW7 FGF3 FGF4 FGFR1 FGFR2 FGFR3 FGFR4 FLT1 FLT3 FRS2 GNA11 GNAQ GNAS HDAC2 HDAC3 HDAC8 HGF HRAS HSP90AA1 HSP90AB1 HSP90B1 IDH1 IDH2 IGF1R IL2RA JAK1 JAK2 JAK3 KDR KIT KMT2A KRAS LRP1B MAP2K1 MAP2K2 MAPK14 MAPK8 MCL1 MDM2 MDM4 MET MGMT MITF MPL MS4A1 MTOR MYC MYCN MYD88 NF1 NF2 NOTCH1 NOTCH2 NRAS NRG1 NTRK1 NTRK3 PAK1 PARP1 PDGFRA PDGFRB PDPK1 PGR PIK3CA PIK3CB PIK3CG PIK3R2 PLCG2 PLK1 PLK2 PRKCE PRKCH PRKCSH PRKDC PTCH1 PTEN PTPN11 RAC1 RAD50 RAF1 RB1 RET ROS1 RPS6KA2 RPS6KA4 RPS6KA6 SF3B1 SMARCB1 SMO SRC STK11 SUZ12 SYK TMPRSS2 TNFRSF8 TOP2A VEGFA

Column: 13073_2018_564_MOESM2_ESM.xlsx-5-Unnamed_2; 13073_2018_564_MOESM2_ESM.xlsx-6-Table_S6_Mann-Whitney_U_test_of_distribution_of_Ln_IC50_values_in_cell_lines_with_DEPO_sensitive_mutations_against_background_distribution_for_each_drug
Genes (8): BRAF EGFR JAK2 KIT KRAS NRAS PDGFRA PIK3CA

Column: 13073_2018_564_MOESM2_ESM.xlsx-7-Unnamed_1
Genes (22): AKT2 AURKA CCNE1 CDK4 CDK6 EGFR EPHA2 ERBB2 FGFR1 FGFR2 FRS2 KIT MDM2 MDM4 MET MYC MYCN PAK1 PDPK1 PRKCH RET VEGFA

Column: 13073_2018_564_MOESM2_ESM.xlsx-13-Table_S13_Novel_druggable_mutations_clustering_with_known_druggable_mutations_identified_using_HotSpot3D_a_proximity-based_clustering_tool
Genes (25): AKT1 BRAF CDK4 CTNNB1 EGFR ERBB2 ERBB3 ERBB4 ESR1 EZH2 FGFR2 FGFR3 FLT3 HRAS IDH2 JAK2 KDR KIT KRAS MAP2K1 MTOR NOTCH1 NRAS PIK3CA RAC1

Column: 13073_2018_564_MOESM2_ESM.xlsx-15-Unnamed_2
Genes (23): AKT3 ALK BRAF BRD4 EGFR ERBB4 ESR1 FGFR2 FGFR3 JAK2 KMT2A MET NOTCH1 NOTCH2 NRG1 NTRK1 NTRK3 PDGFRA PDGFRB RAF1 RET ROS1 TMPRSS2
